Paper: PMC10325731
Gene lists read by software from the paper's tables and supplementary files (Rummagene). Names were converted to human gene symbols, whatever the organism studied; row order is not kept.

Column: fmolb-10-1204025.pdf-6-Mapped_gene
Genes (9): TLR1, TLR2, TLR3, TLR4, TLR5, TLR6, TLR7, TLR8, TLR9
